Paper: PMC7418813
Gene lists read by software from the paper's tables and supplementary files (Rummagene). Names were converted to human gene symbols, whatever the organism studied; row order is not kept.

Column: CTM2-10-e133-s001.xlsx-Sheet1-Enzyme
Caption: Supporting Information  Click here for additional data file
Genes (25): ADA, AOC3, APOBEC3G, ARG1, ARL4C, BIRC3, BLK, CHI3L1, CHI3L2, CTSD, CTSG, F13A1, F5, FTH1, GIMAP2, GIMAP5, GNAI2, LAP3, LIPA, PASK, PDIA4, PSEN1, QPCT, RIPOR2, THBS1
